Paper: PMC10076519 (part 2 of 2)
Gene lists read by software from the paper's tables and supplementary files (Rummagene). Names were converted to human gene symbols, whatever the organism studied; row order is not kept.

Column: 41467_2023_37381_MOESM6_ESM.xlsx-pathway_gene_lists_in_MV-4-11-Unnamed_1
Caption: shRNA20 (Fig. 4C, Supplementary Fig. 7). CEBPA KD further enhanced FLT3i-induced inhibition of the STAT**5**  Supplementary Data 5
Genes (481): A2M, A4GALT, ABCA3, ABCD2, ABCG1, ABHD14B, ABI3, ACOT11, ACOT4, ACSL5, ADA2, ADAMTS10, ADARB1, ADCY1, ADD3, AFAP1, AGMAT, AGTPBP1, AJUBA, AKR1C2, ALDH1A3, ALDH1L2, ALDH3B1, ALDH7A1, ALDOC, ANKRD63, ANXA1, ANXA6, AP1S2, APBA1, APBA2, APBB2, APLP1, APOC1, APP, ARAP3, ARHGAP23, ARHGAP6, ARL4C, ARRB2, ASCL2, ASIC1, ASPHD1, ATP6V1C2, BBX, BCL2L10, BEX1, BHLHE40, BNIP3, BPI, C1QA, C9orf40, CADM1, CALHM2, CAVIN3, CCDC9B, CCND1, CCNE1, CCR1, CCR5, CCRL2, CD1D, CD209, CD300LF, CD38, CD52, CD70, CD72, CD79B, CD82, CDH24, CDK18, CEBPD, CELSR3, CEMIP2, CFP, CGNL1, CHI3L1, CHRNA6, CIITA, CKB, CLSTN2, CNTN4, COL5A1, COL7A1, COL8A2, CPLX1, CRACR2B, CRYBB1, CSMD3, CSPG4, CST3, CTDSPL, CTH, CTSG, CX3CR1, CYBB, CYP1B1, CYP2S1, DAPK1, DAPK2, DCHS1, DDX60, DDX60L, DENND11, DHRS3, DIRAS1, DLX2, DPEP2, DTNA, E2F2, ECHDC2, ECM1, EGFL7, EHHADH, EIF2AK2, ELANE, ELOVL6, EMP2, ENC1, ENPP2, EPB41L2, ERAP2, ESPN, EVA1B, F2R, F3, F8, FADS2, FADS3, FAM167A, FAM221A, FANCE, FBXO21, FCGRT, FCMR, FIBCD1, FKBP14, FKBP9, FLRT1, FRMD4B, FSCN1, FUCA1, FUT1, FYN, G0S2, GABRD, GAMT, GAS2L1, GATM, GCH1, GHRL, GNAI1, GNAZ, GNG7, GPR150, GPR153, GPR68, GPT2, GPX7, GSAP, GSDME, GSN, HCST, HHIPL1, HIC1, HIVEP3, HK3, HMGN3, HOMER3, HOOK3, HPD, HPSE, ID1, IDNK, IER5L, IFI27, IFI44, IFI44L, IFI6, IFIT1, IFIT3, IFITM3, IGF1, IGFBP2, IGFBP4, IGSF10, IL17RC, IL2RA, IL2RG, IL31RA, INKA1, IRS2, IRX3, ISG15, ISYNA1, ITGA3, ITGA6, ITGAV, ITGB5, JAK3, JAML, KCNC3, KCND1, KCNMB1, KCNQ5, KCP, KDM5C, KHDRBS3, KIF3C, KIFC3, KLF2, KLF4, KLF9, KLHL3, KLHL34, KLK1, KYNU, LAMB3, LFNG, LGALS3, LILRA5, LITAF, LMTK1, LONRF3, LRG1, LRRC2, LRRC20, LRRC61, LRRK1, LSP1, MAGED1, MAN1A1, MAP3K6, MAP4K2, MCEMP1, MEST, MFSD2A, MGST1, MICAL2, MICALL2, MLXIPL, MMP2, MMP25, MOV10L1, MPO, MPPED1, MPZL2, MRS2, MS4A7, MTURN, MX1, MYBL2, MYEF2, MYO7A, NAIP, NAPSA, NAV1, NCF1, NCF2, NCS1, NDN, NDNF, NDST1, NECAB2, NEDD4, NIBAN2, NMNAT3, NMRK1, NMUR1, NOS3, NOTCH2, NOTCH2NLA, NOXA1, NR1H3, NRGN, NRIP1, NRIP3, NRP1, NT5C3B, NT5M, NTSR1, NUDT12, OAF, OAS1, OAS2, OAS3, OAZ3, OCSTAMP, OLFML3, OSM, OTULINL, P2RX7, PAK6, PALD1, PAPSS2, PAQR4, PAX5, PC, PCDHGA10, PCLO, PDE4B, PDE4DIP, PDGFC, PDPK1, PDZD7, PELI2, PGAP4, PGF, PHLDB1, PIK3C2A, PIPOX, PKIB, PLAC8, PLCL2, PLEKHG5, PLS3, PLTP, PLXDC2, PLXNA1, PLXNA2, PLXND1, PNKD, POGLUT2, PPM1E, PPM1L, PPM1M, PPP1R3A, PRAM1, PRDM16, PRDM5, PRKCE, PRR5L, PRSS57, PRTN3, PSTPIP1, PTAFR, PTCH1, PTPN14, PTPN3, QPRT, RAB11FIP5, RAB27B, RAB31, RAB6B, RASGEF1C, RASSF4, RBFOX2, RBM10, RETREG1, RFX2, RGL3, RHBDL3, RMDN2, RNF175, RTN4R, RUFY3, RXFP1, S100A9, S1PR3, SAMD9L, SAMHD1, SAMSN1, SCN4A, SDC2, SDC3, SDK2, SEL1L3, SERPINA1, SEZ6L, SFXN3, SH3RF3, SIGLEC1, SIGLEC9, SIPA1L1, SIPA1L2, SIRPB2, SLAMF8, SLC11A1, SLC13A3, SLC25A23, SLC25A4, SLC26A11, SLC28A3, SLC2A3, SLC2A5, SLC35F2, SLC44A2, SLC45A3, SLC5A5, SLC6A6, SLC6A9, SNN, SORL1, SPATA18, SPDYE3, SPOCK1, SPON2, SPTB, SQOR, STARD8, STC2, STXBP6, SV2A, SV2B, SYK, SYNE1, SYT11, SYT2, SYTL1, TBXA2R, TBXAS1, TCEA3, TCF23, TCF4, TDRKH, TET1, TGFBI, THBS1, THEM5, THNSL2, THSD7A, TJP2, TK1, TKTL1, TLCD5, TLE1, TLE4, TLR2, TMC8, TMEM204, TMEM37, TNFRSF25, TNNI2, TNNT1, TOM1L1, TP53I11, TP73, TPD52, TREM1, TREM2, TREML1, TREML2, TRIM36, TRPV1, TSHZ3, TSPO, TSPOAP1, TTC28, TUBA8, TXK, UNC5B, VAT1, VAV3, VENTX, VSTM2L, WASF1, WNT6, WSCD1, WT1, ZDHHC11, ZNF14, ZNF239, ZNF257, ZNF320, ZNF43, ZNF438, ZNF486, ZNF493, ZNF502, ZNF516, ZNF518B, ZNF544, ZNF556, ZNF607, ZNF626, ZNF677, ZNF717, ZNF718, ZNF737, ZNF841

Column: 41467_2023_37381_MOESM6_ESM.xlsx-pathway_gene_lists_in_MOLM-13-Supplementary_Data_5
Caption: shRNA20 (Fig. 4C, Supplementary Fig. 7). CEBPA KD further enhanced FLT3i-induced inhibition of the STAT**5**  Supplementary Data 5
Genes (463): AAMP, ACAP1, ACOT11, ADA2, ADAM32, ADGRE1, AGT, AHRR, AJM1, ALDH1A3, ALKBH7, ALS2, ANGPT1, ANKRD55, ANO8, ANPEP, ANTKMT, ANTXR2, ANXA1, ANXA6, AOAH, AP1S2, AP5B1, APOBR, ARHGAP15, ARID3A, ARL4C, ASPHD1, ASPNAT, ATAD3A, ATP1A3, ATP5IF1, ATP6V1C2, ATP6V1E1, AURKAIP1, AVEN, AXL, B3GALNT1, BBC3, BCL2A1, BEX1, BMP2, BOP1, BPI, C1orf162, C3AR1, C3orf80, CACNA2D1, CACTIN, CAPZA1, CBX6, CCDC124, CCDC85B, CCL5, CCRL2, CD109, CD300C, CD300LF, CD74, CD93, CEBPA, CEBPE, CENPX, CEP131, CEP70, CERKL, CHCHD10, CHFR, CHI3L1, CHLSN, CHST2, CIAO2B, CIRBP, CKAP2, CLEC2D, CLIP2, CLPP, CLTB, CMTM7, CNOT12, COL23A1, COL27A1, COL8A2, COX14, COX6A1, COX8A, CPAP, CST7, CT45A1, CTDP1, CTU1, CXCL8, CXCR4, CYBA, CYBB, CYBRD1, DBN1, DDIT4, DDX60, DLL1, DNASE2, DNPH1, DOP1A, DRAM1, DRAP1, DVL1, DYNC1I2, EBF3, ECI1, EEF1D, EGLN1, EHD1, EIF2A, EIF4H, EIF5A, ELOF1, ENDOG, ENPP2, EPB41L1, EPHB3, EPHB4, EPN1, EPS8, ERBB4, ERF, ESRRA, EVI2B, FADD, FADS1, FAM135B, FAM174B, FBRS, FBXO17, FCER1G, FCER2, FCGR1A, FCHO1, FCHSD1, FERMT3, FGD2, FIS1, FJX1, FOSL2, FTH1, FUBP3, FZD7, GAL, GAPT, GATD1, GBA1, GBP5, GGT5, GIGYF1, GLO1, GLRX5, GOLGA2, GPC3, GPR160, GPR85, GSAP, GTPBP3, H2AJ, HINT1, HNRNPA0, HNRNPAB, HNRNPD, HPDL, HS3ST1, HS6ST1, HSD3B7, ID1, IDH1, IER3IP1, IGFBP2, IGFBP7, IGLL5, IL23R, IL2RG, IL7R, ILF3, INCENP, INPP5J, IPCEF1, IRF2BP1, IRF8, ITGAL, ITGAM, ITGAX, ITGB1, ITGB1BP1, JADE2, JOSD2, JUNB, KAT7, KCNC3, KCNMA1, KHSRP, KLF10, KLF16, KLHL26, LAGE3, LGALS3, LGALS8, LIN7A, LINGO3, LMAN2, LMNB2, LPCAT2, LPXN, LRRC45, LRRCC1, LSM4, LSM6, LSP1, MACROD1, MAFK, MANBA, MATK, MAZ, MBD3, MCEMP1, MCRIP2, MEGF8, MEMO1, METRN, MEX3D, MFAP4, MGAT2, MGST1, MICOS13, MINK1, MLLT1, MNDA, MOGS, MPLKIP, MPO, MRM1, MRPL12, MRPL34, MRPL36, MRPS12, MRPS26, MRPS34, MS4A14, MYBBP1A, MYDGF, MZT2A, NACC1, NANOS1, NAP1L1, NAT14, NAV3, NCAM1, NCOR2, NDFIP1, NDUFA2, NDUFS6, NDUFV1, NFE2L2, NFIC, NIBAN2, NICOL1, NID1, NKD2, NPTXR, NSMAF, NUCB2, NUDT1, NUDT3, NUDT8, NXF3, OLIG1, OLIG2, ORM2, OXCT1, PABPN1, PAK4, PCBP1, PDGFC, PDXP, PHLDA3, PIN1, PLAC8, PLEKHF2, PLEKHO1, PLPPR3, PLXND1, PMVK, POGLUT3, POLR2L, PPAN, PPDPF, PPFIA3, PPM1M, PPP1R14B, PPP1R9B, PPP6R1, PRDX5, PRELID1, PRKACB, PRMT2IP, PRR12, PRXL2B, PSMA7, PSMB10, PTAFR, PTGES2, PTP4A3, PTPRN2, PTPRS, RAB24, RAB31, RAB37, RABL6, RAI1, RAP1GAP, RASSF4, RAVER1, RBBP8, RELL2, REX1BD, RGS18, RHEX, RNASE2, RNASE3, RNASE6, RNF126, RNF175, RNF40, ROMO1, ROR2, RPL26, RPL37, RPN2, RPS15A, RPS6KA4, RRS1, SAFB2, SAP30, SAPCD2, SART1, SBF2, SCAF1, SDCBP, SDF2L1, SDHA, SEC61G, SENP3, SERF2, SERPINB8, SF3A2, SH2B1, SH3BGRL, SHANK1, SHISA2, SIGLEC6, SKIL, SLC12A7, SLC12A9, SLC15A2, SLC1A3, SLC20A1, SLC25A23, SLC27A4, SLC33A2, SLC35F1, SLC38A10, SLC45A3, SLC52A2, SLX9, SMC1B, SNRNP70, SOX12, SOX4, SPIN3, SRPK3, SRSF9, ST3GAL6, STC2, STEAP3, STK10, STK11, STUB1, SUCNR1, SURF6, SYCP2L, TAF10, TBX18, TCF15, TCF3, TCOF1, TDRD7, TEKTIP1, TERT, TFEC, TFPT, TGM5, THSD7A, TIMM13, TIMM29, TIMM8B, TLE5, TLR2, TMEM160, TMEM259, TMEM45A, TMEM52B, TMEM71, TNFSF13B, TNRC18, TOMM40, TP73, TPP1, TPRN, TPSAB1, TPSB2, TPSD1, TRIM41, TRIM72, TRPM8, TSPOAP1, TUBA1A, TXNDC17, TYMP, TYSND1, UBE2M, UBL5, UBXN2B, UQCR10, VAT1, VAT1L, VEGFB, VIM, WDR4, ZBTB38, ZBTB7A, ZC3H12C, ZC3H18, ZDHHC16, ZEB1, ZFTA, ZNF185, ZNF205, ZNF253, ZNF28, ZNF296, ZNF302, ZNF316, ZNF334, ZNF350, ZNF438, ZNF468, ZNF503, ZNF506, ZNF512B, ZNF518B, ZNF569, ZNF628, ZNF696, ZNF772, ZNF787, ZNF83, ZNF865

Column: 41467_2023_37381_MOESM3_ESM.xlsx-s2_DEGs_in_4FLT3i_in_VIZOME-Supplementary_Data_2
Caption: = 0.07 (Fig. 1C). NPM1 mutations accounted for 41% of FLT3-ITD patients (Supplementary Fig. **2**)  Supplementary Data 2
Genes (284): ABCA13, ACSL1, ACY3, ADA2, ADAMTS10, ADAMTS6, ADCY2, ADGRE1, ADGRE3, ADGRG3, AK5, AKAP19, AKT3, ALOX5AP, AMIGO2, ANK1, ANKH, ANXA3, APOBEC3A, AQP9, AREG, ARG1, ARHGAP24, ARHGEF5, ATP9A, BAALC, BASP1, BCL2L11, BCL2L15, BCL6, BCO2, BHLHE41, BLNK, BMX, BPI, BTNL8, C19orf81, C1orf21, C5AR1, C5AR2, CA4, CAMP, CD2, CD38, CD4, CD72, CDA, CEACAM1, CEACAM3, CEACAM4, CEACAM6, CEACAM8, CELSR3, CHI3L1, CHST15, CKAP4, CLEC10A, CLEC4D, CLEC4E, CNRIP1, CNTNAP3, COBLL1, COL6A1, CPNE3, CRHBP, CRISP3, CRISPLD2, CRLF2, CRYGD, CSF1, CSF2RB, CSGALNACT1, CTSH, CUZD1, CXCL1, CXCR2, CYP2B6, CYP4F3, CYSTM1, DAGLA, DAPK2, DCHS1, DEFA3, DEFA4, DGKE, DHRS9, DIRAS3, DLEU7, DLGAP2, DNAJC6, DNTT, DOCK10, DYNLT5, DYSF, DZIP1L, ECM1, EGR1, ENPP4, F5, FBN1, FCAR, FCGR3B, FFAR2, FGFR1, FGR, FLVCR2, FOLR3, FPR1, GATA1, GATA2, GLT1D1, GNG11, GPR141, GPR160, GPR84, HBD, HBG1, HBG2, HK3, HNRNPLL, HOOK1, HOXB5, HOXB7, HOXB8, HOXB9, HPGDS, ICAM1, ID1, IGF2R, IL18RAP, INHBA, IRAG1, IRGM, IRS1, ITGA7, ITGB3, ITM2A, ITM2C, JCAD, JPH1, KCNJ15, KCNJ2, KCNK5, KCNK6, KIAA0513, KIF26B, KLF5, KLF9, KYNU, LAMA5, LCN2, LDLRAD4, LGALS2, LGALSL, LILRA5, LILRA6, LPAR6, LRG1, LRP11, LRP6, LRRC4, LRRK2, LTF, LY86, LY9, MAML2, MANSC1, MARCKS, MCEMP1, MCUB, ME1, MED12L, MEGF9, MGAM, MMP25, MMP8, MMP9, MPL, MST1, NADK, NAMPT, NCF1, NCF2, NET1, NFIX, NFKB2, NIBAN2, NID1, NINJ1, NINJ2, NLRP12, NLRP2, NOG, NTSR1, OLR1, ORM1, OSBP2, OTUD1, P2RX7, P2RY13, P2RY14, PADI2, PADI4, PAX5, PDE3B, PDE4A, PELI1, PGLYRP1, PHOSPHO1, PI4K2A, PIP4P2, PLBD1, PLCG1, PLIN5, PLS1, PPBP, PRAG1, PRKCA, PRSS21, PRUNE2, PSTPIP2, PTPRO, PTX3, RADIL, RASSF6, RBPMS2, RGL4, RHOB, RHOU, S100A12, S100A8, S100P, SDK2, SELP, SEMA7A, SERPINB2, SHANK1, SIGLEC5, SIRPB1, SLC16A3, SLC40A1, SLC45A4, SLC5A10, SLCO4C1, SNAI1, SPAG1, SPRY2, SPTBN1, SPTBN5, ST6GALNAC2, STARD9, STEAP4, STOM, SYNE1, SYTL3, TAL1, TCN1, TENT5C, TFR2, TGFBI, THBS1, TMCC3, TMEM154, TNFAIP2, TNFAIP6, TNFRSF10C, TNFRSF11A, TNFRSF21, TNKS, TPD52, TUBA4A, UGT3A2, VENTX, VNN2, XAF1, XRRA1, ZBTB16, ZC3H12A, ZDHHC18, ZFP57, ZFPM1, ZNF532, ZNF608, ZNF703

Column: 41467_2023_37381_MOESM3_ESM.xlsx-s2_DEGs_in_4FLT3i_in_VIZOME-Unnamed_3
Caption: = 0.07 (Fig. 1C). NPM1 mutations accounted for 41% of FLT3-ITD patients (Supplementary Fig. **2**)  Supplementary Data 2
Genes (172): ABCB1, ADAM19, AKNA, ALDH1A1, ALOX5AP, AMPD3, ANK1, ANXA3, APOBR, APOL4, ARG1, ARHGEF12, ASAP1, BASP1, BCL2A1, BCL6, C19orf38, C5AR1, CAMK1D, CASS4, CAVIN2, CCR1, CD163, CD1D, CD300A, CD300LB, CD48, CEACAM8, CEP85L, CHST15, CLC, CLEC7A, CLNK, CLU, COL23A1, COTL1, CPEB4, CR1, CRIP2, CSGALNACT1, CTSS, CXCL16, CYSLTR2, CYTH4, DAPK2, DDX60L, DHRS9, DLG5, EGR1, EPX, F5, FCAR, FCER1A, FCGRT, FGD4, FGL2, FGR, FOCAD, GCH1, GNA15, GSAP, HEMGN, HK3, HLA-DQA1, HLA-DQB1, HLA-F, HOMER2, HOOK1, HPGDS, IFI44L, IGFBP2, IL10RA, IL1RN, IL6ST, INHBA, IPCEF1, IQSEC1, ITGAM, ITGAX, ITGB2, ITGB3, ITPR2, JAML, KAT2B, KCTD12, KLF7, LCN2, LILRA1, LILRA2, LILRA5, LILRA6, LILRB2, LILRB3, LILRB4, LRFN4, LRP1, LRRC25, LRRK2, LSS, LST1, LTB, LTK, MAP1A, MEFV, MMP14, MMP15, MN1, MPEG1, MYRF, NCF1, NDRG2, NLRP12, NPL, OAS3, OGFRL1, OLR1, P2RY13, PACSIN1, PADI2, PADI4, PALM, PARP9, PHACTR1, PLCB4, PPFIA4, PPM1M, PREX1, PRMT2IP, PTGER3, QPCT, QPRT, RAB11FIP4, RAB27B, RBM47, RBPMS, RHOU, S100A9, SCRN1, SESN3, SH3BP5, SIGLEC10, SIGLEC9, SIRPB1, SLA, SLC15A3, SLC38A1, SLC44A2, SLC8A1, SLITRK4, SPON1, SPTB, STEAP4, SULF2, SYNE1, SYNE2, TAL1, TC2N, TCN1, TFEB, THBS1, THEMIS2, TNFRSF1B, TRIM16, TRPS1, TUBB1, UGT3A2, VCAN, VCL, VNN2, WDR86, ZAP70, ZNF318

Column: 41467_2023_37381_MOESM3_ESM.xlsx-s2_DEGs_in_4FLT3i_in_VIZOME-Unnamed_6
Caption: = 0.07 (Fig. 1C). NPM1 mutations accounted for 41% of FLT3-ITD patients (Supplementary Fig. **2**)  Supplementary Data 2
Genes (101): ABCA13, ANXA3, AP5B1, APOL4, AQP1, ARAP3, ARG1, ARHGAP24, ASAP1, ATP9A, BCL2L15, BCL6, BEX1, BPI, BST1, CAPN3, CAPN5, CEACAM1, CEACAM6, CEACAM8, CKAP4, CLCF1, CLEC12B, CLEC5A, CLEC9A, CNTNAP3, COL17A1, COL7A1, CORO2A, CPEB4, CPNE3, CSF3R, CSTA, CYP4F3, DEF8, DEFA1, DEFA1B, DPEP3, F5, FCAR, FOLR3, FRMD3, FSTL3, GALNT3, GCA, GGTA1, GPR160, GPR84, ICAM1, IL1R2, INHBA, IQSEC1, IRF4, KLF5, LAPTM4B, LCN2, LOXHD1, LRRK2, LTF, MAST3, MGAM, MMP8, MXD1, MYO1F, NADK, NFKBID, NLRP12, OLR1, PADI2, PADI4, PDE4B, PDGFRB, PGLYRP1, PHLDB1, PLBD1, PNPLA1, PRRT4, QPCT, RAB27A, RGCC, RGL4, S100P, SCN2A, SERPINB10, SIGLEC1, SIGLEC12, SLC26A11, SLC26A8, SLC49A4, SNX18, SORCS2, STX11, SYTL4, TAGAP, TCN1, TENT5A, TNFAIP6, TOM1, TREM1, UGCG, WIPI1

Column: 41467_2023_37381_MOESM3_ESM.xlsx-s2_DEGs_in_4FLT3i_in_VIZOME-Unnamed_9
Caption: = 0.07 (Fig. 1C). NPM1 mutations accounted for 41% of FLT3-ITD patients (Supplementary Fig. **2**)  Supplementary Data 2
Genes (484): A2M, ABCA13, ABCC3, ABHD5, ABI3, ACE, ACP3, ACSL1, ACVR2A, ADAM9, ADAP2, ADCY4, ADGRG3, AFDN, AGTRAP, AKT3, ANKRD13B, ANKRD22, ANO9, ANXA2R, ANXA3, ANXA5, AOAH, APBB1, APOBEC3A, AQP1, ARAP3, ARG1, ARHGAP24, ARHGAP26, ARHGAP31, ARHGAP6, ARRB2, ASAP1, ASGR2, ATXN1, BAG3, BCL11B, BCL2A1, BCL2L15, BCL3, BCL6, BEST1, BEX1, BHLHE40, BMAL1, BPI, BST1, C19orf38, C1QA, C1QB, C1QC, C1QTNF4, C1orf162, C3, C5AR1, CACNA2D2, CAMK1, CAMK2D, CAMK4, CAMP, CAPN3, CCR1, CCR2, CD14, CD163, CD19, CD1C, CD1D, CD200R1, CD247, CD28, CD300E, CD300LB, CD300LF, CD48, CD5, CD55, CD83, CDA, CDC42EP3, CDK5R1, CDKN2B, CDKN2D, CEACAM1, CEACAM4, CEACAM6, CEACAM8, CEBPB, CEMIP2, CEP126, CEP70, CHST15, CIDEB, CKAP4, CLCF1, CLEC12B, CLEC14A, CLEC4A, CLEC4E, CLEC5A, CLEC7A, CLN3, CNTN1, CNTNAP3, COL17A1, CORO2A, COTL1, CPEB4, CPM, CPNE3, CR1, CRACDL, CRISPLD2, CSF3R, CSTA, CTSL, CTSS, CXCL16, CYBB, CYP1B1, CYP27A1, CYSTM1, DAPK2, DDIT4L, DEF8, DEFA1, DEFA1B, DEFA3, DEFA4, DIPK2A, DLEU7, DOC2B, DOCK9, DOK2, DOK3, DPEP3, DUSP16, DZIP1L, EDA2R, EGR2, ENC1, ENTPD1, EPB41L3, EPHA4, EXT1, FAM151B, FAM169A, FBP1, FCAR, FCER1G, FCER2, FCGRT, FCN1, FGD2, FGD4, FGL2, FGR, FMN1, FOLR3, FRMD3, FSTL3, FTO, FXYD6, GABARAPL1, GABBR1, GADD45B, GATA3, GCA, GIMAP4, GPBAR1, GPNMB, GPR160, GPR65, GPR84, GRN, HBEGF, HCK, HK3, HLA-DQA1, HLA-F, HNRNPLL, HOOK1, HOXB9, HP, HVCN1, ICAM1, ID2, IFI30, IFI44L, IFNGR2, IL15, IL17RA, IL18R1, IL18RAP, IL1R2, IL1RN, IL4I1, IL6ST, IL7R, INHBA, IPCEF1, IQSEC1, IRAG1, IRAK2, IRF4, IRGM, IRS2, ITGAM, ITGAX, ITPR3, JAZF1, KCNC3, KCNE1, KCNH3, KCNJ2, KCNQ1, KDM7A, KIAA0513, KIF1C, KLF11, KLF12, KLF4, KLF5, LGALS12, LGALS2, LGALS3, LGALSL, LILRA2, LILRA3, LILRA5, LILRA6, LILRB1, LILRB2, LILRB3, LIPN, LMTK2, LOXHD1, LOXL3, LRG1, LRP1, LRRC25, LRRK2, LTF, LYNX1, LYST, MAFB, MAP3K8, MAPK13, MARCO, MAST3, MCEMP1, MECOM, MEFV, MEGF9, METRNL, METTL9, MGAM, MLLT11, MMP8, MPEG1, MPZL3, MS4A14, MS4A7, MYBL1, MYBPC3, MYO7A, NAMPT, NCF1, NCF2, NEDD9, NELL2, NFAM1, NFIA, NINJ1, NLRC4, NLRP1, NLRP12, NLRP3, NPL, NR3C2, NR4A1, NR4A2, NRGN, NUAK2, OGFRL1, OLR1, ORM1, OSCAR, OTUD1, P2RY13, PADI2, PADI4, PALLD, PCOLCE2, PCSK5, PDE1B, PDE4B, PDK4, PDZD4, PECR, PFKFB3, PFKFB4, PGLYRP1, PI4K2A, PID1, PIK3R5, PILRA, PKP2, PLAUR, PLBD1, PLCB4, PLCL1, PLD2, PLEKHA1, PLEKHO2, PLIN4, PLK3, PNPLA1, POU6F1, PPARD, PPFIA4, PPFIBP2, PPP1R13B, PSAP, PSTPIP1, PTAFR, PTCH1, PTK2, PTK6, PTPRE, PTPRJ, PTPRM, PXYLP1, RAB11FIP5, RAB20, RAB27A, RAB30, RAB31, RAPH1, RASD1, RASGEF1B, RASGRP1, RASSF4, RASSF5, RBM47, RBPMS2, RCN3, RELT, RETN, RGCC, RGL1, RGL4, RGPD1, RGS1, RGS2, RHEX, RHOU, RILPL1, RNF149, RORA, RUBCNL, S100A11, S100A12, S100A8, S100A9, S100B, S100P, S1PR3, SASH1, SCG2, SCIMP, SCML1, SCO2, SCPEP1, SECTM1, SEMA3C, SERINC2, SERPINA1, SERPINB10, SESN3, SETBP1, SFMBT1, SGK1, SGPP1, SH3BP5, SIGLEC1, SIGLEC10, SIGLEC14, SIGLEC16, SIGLEC5, SIGLEC7, SIGLEC9, SIRPA, SIRPB1, SIRPD, SKAP1, SKIL, SLA, SLC11A1, SLC15A3, SLC16A3, SLC1A3, SLC22A15, SLC26A11, SLC26A8, SLC28A3, SLC2A3, SLC31A2, SLC45A3, SLC6A12, SLC7A7, SLC8A1, SLC9A9, SLCO4C1, SLPI, SMAD7, SMC1B, SMOX, SNTB2, SNX18, SNX25, SOCS3, SPON1, SRGAP1, SRGN, STOM, STX11, SULF2, SUSD3, SYCP2, SYNE1, SYNE2, TADA2B, TAGAP, TAGLN, TBC1D8, TBC1D9, TC2N, TCF7, TCN1, TFEB, TGFBR3, THBD, THBS1, THBS4, THEMIS2, TLE4, TLR1, TLR8, TMCC3, TMEM150B, TMEM38A, TNFAIP2, TNFRSF14, TNFRSF1B, TNFSF10, TNFSF4, TNNI2, TNNT1, TOM1, TREM1, TSPAN14, TUBA4A, TYMP, TYROBP, UBE2D1, UGCG, UPP1, USP3, VCAN, VDR, VSIG4, VSTM1, WIPI1, WNT5B, ZBP1, ZDBF2, ZFP36, ZFP36L1, ZMYND15, ZNF300, ZNF385A, ZNF831
